Gene lists read by software from the paper's tables and supplementary files (Rummagene). Names were converted to human gene symbols, whatever the organism studied; row order is not kept.

Genes (34): SNRPB, BMPR1B, GRHL3, SLC26A2, SATB2, MYMK, BMP4, IRF6, TCOF1, LMNA, KIF15, FOXC2, SIX5, CREBBP, EIF4A3, EFTUD2, LOXL3, PGM1, COL11A1, GRM4, DPF2, COL2A1, BMP2, ATN1, SOX9, H1-4, MED12, ATP2B1, ZC4H2, RBM10, DAAM2, MED13L, B3GALT6, TGDS
Column: CGE-109-218.nxml-TABLE_3-Unnamed_0

Paper: PMC12779227
